Paper: PMC3429458
Source: Rummagene, which extracts columns of genes from supplementary tables. Genes are given as human symbols even where the study used another organism, and not in the table's order.

Column: pone.0043435.s001.xls-Sheet1-Unnamed_2
Caption: (**Table S1**)  Genes differentially expressed in CA3 and CA1 (see also Figure 1 and main text for details). (XLS)  Click here for additional data file
Genes (995): AAMP AARSD1 AATF ABCF1 ABHD17A ABHD6 ACADVL ACLY ACO2 ACOT7 ACSL1 ACSL3 ACTR1A ACTR2 ACTR3 ACTR3B ADCY1 ADRM1 AGAP3 AGPAT1 AHCYL1 AHSA1 AIFM3 AK1 AK2 AKAP13 AKAP8L AKTIP ALDH1L1 ALDH2 ALDOA ALKBH5 ALS2 ANK2 ANKRD17 ANKRD50 ANTXR1 ANXA5 ANXA6 AP1S1 AP2B1 AP2M1 APBB1 APEH APEX1 APIP APLP2 APOE APP APTX AQP4 ARAF ARAP1 ARF1 ARF3 ARF5 ARF6 ARFIP1 ARHGAP21 ARHGAP31 ARHGDIB ARHGDIG ARID1A ARID4A ARIH1 ARIH2 ARL6IP5 ARMCX5 ARPC2 ARPC4 ARPP19 ARRB1 ASCC2 ASF1A ASTN1 ATP13A1 ATP1A1 ATP2C1 ATP6V0B ATP6V0C ATP6V0D1 ATP6V0E1 ATP6V1A ATP6V1D ATP6V1F ATP6V1G1 AUP1 AXIN2 AZIN1 B3GAT3 BAD BAG6 BANF1 BBS9 BCAN BCCIP BCL7C BCLAF1 BEX4 BHLHE22 BIN1 BIRC6 BLCAP BLMH BMPR1A BPNT2 BRD2 BRMS1 BTF3 BTG1 BTG3 BUB3 BZW2 C1QB C1QBP C2CD2L CADM2 CALCOCO2 CALM3 CALU CAMK1 CAMK2A CAMK2G CAMSAP2 CAMTA1 CANX CAPNS1 CAPRIN1 CAPZB CARS1 CBX1 CC2D1A CCDC22 CCDC80 CCND1 CCND2 CCT2 CCT3 CD164 CD63 CD81 CD9 CD99 CDC42 CDC42BPB CDH2 CDK16 CDK5 CDK8 CDKN2D CELF4 CENPV CEP57 CEP70 CERS2 CFDP1 CFL1 CHCHD6 CHD7 CHIC2 CHID1 CHST11 CIB1 CIRBP CKAP5 CKS1B CLCN3 CLIC1 CLIP1 CLIP2 CLPTM1 CLTA CLTB CLU CMAS CNBP CNN3 CNOT6L CNOT7 CNPY2 COL4A2 COMMD10 COMMD4 COPS6 COPS7A COPS8 COPZ1 CORO1A COTL1 CPLX1 CPNE2 CPNE4 CPNE6 CREB3 CRELD1 CRIP2 CRIPT CRMP1 CSDE1 CSE1L CSF1R CSNK2B CSPG5 CST3 CSTF1 CSTF3 CTCF CTNNA2 CTNNBL1 CTR9 CTSB CUEDC2 CUL1 CXCL14 CXCL8 CYCS CYTH2 DAD1 DAXX DBN1 DBP DCAF5 DCAF6 DCAF7 DCTN1 DCTN2 DDAH2 DDOST DDR1 DDX17 DDX3X DEGS1 DHCR24 DHDDS DHPS DHRS3 DHX15 DHX30 DHX9 DIMT1 DKC1 DLAT DLC1 DLG2 DLGAP1 DNAJB11 DNAJB2 DNAJB5 DNAJC17 DNAJC7 DNAJC8 DNER DNPEP DOCK3 DPYSL2 DRAP1 DSTN DTX3 DUT E2F1 EBP ECHDC1 EEF1A1 EEF2 EHMT2 EID1 EIF2A EIF2B2 EIF2B4 EIF4A1 EIF4B EIF4G1 EIF4G2 EIF5B ELMO2 ELOA ELOVL1 ENO2 ENSA EPB41L3 EPC1 ERCC1 ERGIC3 ERI3 ERLIN2 ERP29 ERP44 EVL EWSR1 FADS1 FADS3 FAM76B FAM89B FARS2 FBL FBLN1 FBXO11 FBXO2 FBXO41 FBXW2 FCGRT FEZ1 FHL1 FIBP FKBP4 FLAD1 FMNL1 FNDC5 FTL FUBP3 FUNDC2 FUS FXYD7 FYN FYRD1 FYTTD1 G3BP1 GABARAP GABBR2 GABRG2 GAL3ST1 GALK2 GALNT17 GAP43 GAPDH GATM GBA2 GDI1 GDI2 GDPD2 GEMIN7 GET3 GFAP GLG1 GLUD2 GLUL GMPR2 GNA11 GNAI2 GNAI3 GNB1 GNB2 GNB4 GNB5 GNG3 GNPAT GOLPH3 GPAT4 GPI GPKOW GPX4 GRAMD1A GRIA3 GRIN1 GRINA GRIPAP1 GRM7 GRN GTF2A2 GTF2H4 H2AJ H2AZ2 H3-3B HACD2 HARS1 HDAC5 HDAC6 HDDC2 HDGFL3 HERC1 HINT2 HIRIP3 HIVEP2 HLA-A HLA-G HM13 HMG20B HMGB1 HMGB2 HMGN1 HMGN3 HMOX2 HNRNPA3 HNRNPAB HNRNPD HNRNPDL HNRNPK HNRNPM HS2ST1 HSD17B10 HSP90AB1 HSPBP1 HSPD1 HTRA2 ICA1 ICAM5 ID4 IFIT5 IGF1 IGF2R IGFBP2 ILF2 ILF3 ILK IMPDH2 ING4 INO80B IP6K2 IPO5 IPO7 IRF2BP2 ITFG1 ITM2C IVNS1ABP JAK1 JARID2 JUNB KAT6A KATNB1 KBTBD4 KCNB2 KCTD5 KDM4B KDM6A KHDRBS1 KIF5C KIFAP3 KIFC2 KLC1 KLF13 KLHDC3 LAMTOR5 LAP3 LFNG LMAN2 LMO4 LRRC41 LRRTM2 LSM12 LSM14A LSM2 LUC7L LUC7L2 LY6H M6PR MACO1 MACROH2A1 MAD2L2 MAF MAF1 MAG MAGED2 MAGI1 MAOA MAP1LC3A MAP4K4 MAP7D1 MAPK1 MAPRE1 MAST1 MBD4 MBP MCAM MCU MED10 MED12 MEST METAP2 METTL3 MGAT4B MICOS13 MIF MKRN1 MLF2 MMGT1 MOBP MOG MON1A MORN2 MOSPD1 MPC2 MPV17 MRPL11 MRPL12 MRPL24 MRPL38 MRPL4 MRPL43 MRPS18B MRPS24 MSI2 MTREX MTRF1L MYCBP2 MYL6 MYO16 NAA10 NACA NAGK NAV1 NAXE NCAM1 NCOA2 NDRG4 NDUFA11 NDUFS2 NECAB3 NEDD4L NEDD8 NELFCD NEUROD6 NF1 NFIA NFIX NGDN NGRN NHP2 NIPSNAP1 NLE1 NME1 NNAT NNT NONO NOP53 NPEPPS NPM1 NPR2 NQO2 NR1H2 NRBF2 NRBP1 NRP1 NRXN1 NRXN3 NSFL1C NSG2 NSL1 NSMCE1 NT5DC2 NUCKS1 NUDCD3 NUDT3 NUMB NXF1 OAZ1 OBSL1 OCIAD1 ORMDL1 OSTC OTUB1 OTUD7A P4HB P4HTM PA2G4 PABPN1 PADI2 PAFAH1B3 PAIP1 PAIP2 PAPSS1 PARK7 PARP2 PARP6 PATZ1 PBX1 PBX2 PCBP1 PCCB PCMT1 PCSK1N PDE6D PDIA3 PEA15 PFDN2 PFDN5 PFKM PFN1 PGK1 PGRMC1 PHACTR3 PHB1 PHB2 PHF2 PHF23 PIAS2 PICALM PIGC PIGU PIK3CA PIP4P1 PJA1 PJA2 PKIG PLAA PLPP3 PLTP PLXNB1 PLXNB2 PNN POGK POLDIP2 POLE4 POLR1D POLR2J POLR3K PON2 POP4 PPIA PPIB PPIE PPIL3 PPM1G PPP1CC PPP1R14B PPP1R7 PPP1R8 PPP2CA PPP2R1A PPP2R2A PPP2R2C PPP2R5B PPP4C PQBP1 PRCC PRDM2 PRELID1 PRKACB PRKAG1 PRKAR1A PRKAR2A PRKCZ PRKD2 PRMT1 PRMT5 PRNP PRPF3 PRPF31 PRPS1 PRRC2A PSAP PSAT1 PSENEN PSMA4 PSMB5 PSMD10 PSMD13 PSMD4 PSMD6 PSMD8 PSME3IP1 PSMF1 PTBP1 PTDSS1 PTEN PTGR3 PTH1R PTN PTOV1 PTP4A1 PTP4A2 PTPMT1 PTPRD PTRH1 PTS PURA PURB RAB11FIP4 RAB1A RAB1B RAB24 RAB30 RAB35 RAB3GAP2 RAB4A RAB4B RAB5C RAB7A RABAC1 RACK1 RAD17 RAD23A RAD23B RAF1 RALY RANBP10 RANBP9 RAP1GDS1 RASSF8 RBBP4 RBFOX2 RBM10 RBM12 RBM14 RBM39 RBM5 RBM6 RBM8A RBMX RCSD1 RDH11 REEP1 RER1 RFX3 RGS7 RHBDD2 RHEB RHOA RHOB RHOG RNASEH2A RNASET2 RNF10 RNF113A RNF123 RNF130 RNF146 RNF20 RNF40 RNF41 RNF5 RPL10 RPL13A RPL28 RPL29 RPL35 RPL5 RPL8 RPN2 RPS10 RPS11 RPS19 RPS2 RPS3 RPS4Y1 RPS6 RPS6KC1 RPS9 RRAGB RRAS2 RSRC2 RTN1 RTN2 RUFY3 RUSC1 RUSC2 RYR1 SAAL1 SAE1 SAP18 SARM1 SART1 SCAMP5 SCAND1 SCCPDH SCOC SCP2 SDHA SDHC SEC11A SEC11C SEC23B SEC31A SEC61A1 SEC62 SELENOM SELENOS SELENOT SELENOW SENP6 SEPTIN11 SEPTIN3 SERF2 SERPINH1 SET SEZ6L2 SF3B4 SFPQ SFSWAP SH3BGRL SH3BGRL3 SH3BP5 SH3GLB1 SIN3A SKIC8 SKP1 SLC1A6 SLC25A1 SLC25A11 SLC25A12 SLC25A14 SLC25A39 SLC25A6 SLC27A4 SLC39A4 SLC39A9 SLC4A3 SLC61A1 SLITRK3 SMARCA2 SMARCA4 SMARCA5 SMARCC1 SNCA SNRK SNRNP40 SNRNP70 SNRPA SNRPA1 SNRPB SNRPB2 SNX1 SNX12 SNX17 SNX18 SNX2 SNX5 SORBS1 SOX11 SOX2 SOX4 SP1 SPCS2 SPINT2 SPOP SPRY4 SPTAN1 SQLE SRA1 SRCIN1 SRF SRSF1 SRSF3 SRSF4 SRSF5 SRSF6 SRSF7 SSR2 SSRP1 SST ST13 STAG2 STARD10 STAT1 STAT3 STK16 STMN1 STMN4 STX10 STX12 SUDS3 SULF2 SUMO1 SUMO2 SUPT16H SYNCRIP SYNE2 TADA1 TADA3 TAF10 TAF12 TAF15 TAFA5 TAGLN2 TAPBP TARBP2 TBCB TBCE TBL1XR1 TCEA2 TCEAL2 TCEAL8 TCEAL9 TCF4 TEX264 TFPT TGFA THAP7 THRA THYN1 TIMM17A TIMM17B TIMM23 TIMM44 TIMP2 TKT TM7SF2 TM9SF3 TM9SF4 TMED10 TMEM115 TMEM208 TMEM35A TMEM50A TMEM59L TMEM60 TMEM65 TMEM70 TMEM9 TMEM9B TNC TNFRSF21 TNPO1 TOB2 TOM1 TOP1 TP53RK TPM2 TRA2B TRAM1 TRAPPC3 TRAPPC4 TRAPPC5 TREML1 TRIM27 TRIM28 TRIM3 TRIM44 TRMT1 TRO TRPV2 TSLIG3C TSPAN3 TTC19 TTC5 TTYH1 TUBA1B TUBA1C TUBB TUFM TUSC3 UBA1 UBAP1 UBAP2L UBE2D2 UBE2E1 UBE2H UBE2L3 UBE2N UBE2Q1 UBE2R2 UBE2Z UBFD1 UBL7 UBTF UHRF2 UNC13A UQCRC1 UQCRC2 USE1 USF2 USP21 USP37 VCP VDAC1 VDAC2 VDAC3 VKORC1 VPS25 VPS28 VPS29 VPS45 VPS72 VSNL1 WAC WARS1 WBP11 WDFY3 WDR1 WLS WRAP73 WRNIP1 WTAP WWC1 XPNPEP1 XPO1 XPO5 XPO7 YBX1 YKT6 YLPM1 YTHDC1 YWHAQ ZC3H14 ZDHHC3 ZFAND2B ZFAND3 ZFP36L1 ZFP91 ZNF207 ZNF513 ZNF652 ZNF770 ZNF830 ZNHIT1 ZW10

Column: pone.0043435.s001.xls-Sheet1-Unnamed_7
Caption: (**Table S1**)  Genes differentially expressed in CA3 and CA1 (see also Figure 1 and main text for details). (XLS)  Click here for additional data file
Genes (23): ATP1A1 BAG6 BANF1 BMPR1A CERS2 CHST11 CLIC1 CTNNA2 EEF2 FARS2 FUS GNB5 GTF2A2 HDAC6 HINT2 HMGN1 PHF23 PIGU PTS RPL10 RPS2 SOX2 TAF15

Column: pone.0043435.s001.xls-Sheet1-Unnamed_9
Caption: (**Table S1**)  Genes differentially expressed in CA3 and CA1 (see also Figure 1 and main text for details). (XLS)  Click here for additional data file
Genes (195): ACSL1 ACSL3 ACTR2 AK2 ALKBH5 ANK2 ANKRD17 ANTXR1 APP AQP4 ARF3 ARFIP1 ARHGAP31 ARID1A ARID4A ARIH2 ARPP19 ASTN1 ATP2C1 ATP6V1A AZIN1 BBS9 BCLAF1 BIRC6 BMPR1A BPNT2 BTG1 CADM2 CALM3 CALU CAMK2G CAMSAP2 CAMTA1 CANX CAPRIN1 CBX1 CCND2 CD164 CDC42 CDH2 CLIP1 CNN3 CNOT6L CNOT7 COPS8 CYCS DCAF5 DCAF7 DDX17 DDX3X DHDDS DLAT DLC1 DLG2 DOCK3 DPYSL2 EEF1A1 EID1 EIF4G2 ENSA ERLIN2 ERP44 FAM76B FBXO11 FBXO41 FBXW2 FNDC5 FUBP3 GABBR2 GABRG2 GFAP GNAI3 GRIA3 GRM7 H3-3B HDGFL3 HIVEP2 HMGB1 HNRNPDL HS2ST1 IGF1 ILF3 IRF2BP2 JARID2 KAT6A KCTD5 KDM6A KHDRBS1 KIF5C KLF13 LRRTM2 LSM12 LSM14A LUC7L2 MAF MAGI1 MAOA MAP4K4 MCU MKRN1 MMGT1 MOBP MOSPD1 NAV1 NCAM1 NCOA2 NEDD4L NF1 NFIX NRBF2 NRP1 NRXN3 NSL1 NXF1 OCIAD1 PAIP1 PATZ1 PBX2 PCMT1 PGRMC1 PICALM PJA2 PLPP3 POLR1D PPP2R2C PRKACB PTEN PTP4A1 PTPRD PURA PURB RAB11FIP4 RAB1A RAB7A RAD23B RANBP10 RANBP9 RAP1GDS1 RBM12 REEP1 RHOA RNF41 SCAMP5 SCOC SDHC SELENOT SFPQ SH3GLB1 SLC25A12 SLC39A9 SLITRK3 SMARCA2 SMARCC1 SNRK SORBS1 SOX11 SOX4 SP1 SPCS2 SPRY4 SRCIN1 SRSF1 SRSF3 ST13 STAG2 STAT3 STX12 SUDS3 SUMO1 TBL1XR1 TIMM17A TM9SF3 TMED10 TMEM65 TMEM9B TOB2 TRIM27 TRIM44 TSPAN3 UBE2D2 UBE2H UBE2N UBE2Q1 UBE2R2 UBFD1 UNC13A USP37 WDFY3 WLS YLPM1 YTHDC1 ZFAND3 ZFP36L1 ZFP91 ZNF652

Column: pone.0043435.s001.xls-Sheet1-Unnamed_11
Caption: (**Table S1**)  Genes differentially expressed in CA3 and CA1 (see also Figure 1 and main text for details). (XLS)  Click here for additional data file
Genes (132): ACLY ACSL1 ACTR1A AKTIP APBB1 APP ARFIP1 ARIH1 ARIH2 ATP2C1 ATP6V1G1 BIN1 C1QB CALU CD81 CD9 CDK5 CERS2 CHD7 CLTA COMMD4 CTR9 CYTH2 DDR1 DEGS1 DHCR24 DNAJC17 DPYSL2 EBP EIF4A1 ELOA ELOVL1 FBXW2 FEZ1 FUBP3 FYN GAL3ST1 GATM GMPR2 GNB4 GNPAT HDAC5 HIRIP3 HMOX2 HNRNPAB ILF2 ILF3 ILK JARID2 KDM6A KLF13 LRRTM2 LSM14A MAG MAP4K4 MAPRE1 MBP MCAM MOBP MOG MRPL24 NAV1 NCOA2 NGDN ORMDL1 PA2G4 PADI2 PAPSS1 PATZ1 PDE6D PFN1 PHACTR3 PICALM PIGC PIP4P1 POLR2J POP4 PPP2R2A PRKCZ PSMD6 PTGR3 PTP4A1 PTPRD RAB4A RAB4B RALY RAP1GDS1 RASSF8 RBBP4 RBM39 RBMX RER1 RHOA RHOG RNF130 RNF41 RPS3 RPS6 RRAS2 RUSC2 SCAMP5 SCCPDH SEC23B SEC62 SFPQ SH3BP5 SH3GLB1 SLC25A1 SLC27A4 SMARCA5 SNX1 SNX18 SOX11 SPOP SRSF6 SSR2 STAT1 STMN4 SULF2 SYNCRIP TADA1 TBL1XR1 TGFA TIMM17A TM9SF3 TMEM9B TNFRSF21 USF2 VKORC1 WARS1 WLS YWHAQ

Column: pone.0043435.s001.xls-Sheet1-Unnamed_12
Caption: (**Table S1**)  Genes differentially expressed in CA3 and CA1 (see also Figure 1 and main text for details). (XLS)  Click here for additional data file
Genes (131): ACTR3 ACTR3B ADCY1 AGAP3 ANKRD50 AP2B1 AP2M1 ARF3 ARHGDIB ARHGDIG ARID4A ATP6V0C ATP6V1A ATP6V1D BHLHE22 C2CD2L CALM3 CAMK2A CAMTA1 CDC42 CDKN2D CELF4 CHCHD6 CLIP1 CMAS CORO1A CPLX1 CPNE4 CPNE6 CRMP1 CSTF3 CTNNA2 DBN1 DCAF5 DCAF6 DHPS DLAT DLG2 DNAJB5 DOCK3 EID1 ENO2 ENSA EVL FADS3 FBXO41 FXYD7 FYTTD1 GABRG2 GAP43 GBA2 GDI1 GNB1 GNB5 GNG3 GRIA3 GRIN1 GRM7 HDGFL3 HERC1 HIVEP2 HNRNPD ICA1 ICAM5 IGF1 ITFG1 IVNS1ABP KIF5C KIFAP3 KIFC2 LMO4 LY6H MAF MAPK1 MAST1 MGAT4B NAGK NDRG4 NECAB3 NEDD4L NEUROD6 NIPSNAP1 NRXN3 NUCB2 NUCKS1 NUDCD3 OTUB1 OTUD7A PARP6 PBX2 PCMT1 PGRMC1 PJA1 PJA2 PRKACB PRPF31 RBFOX2 REEP1 RTN1 RTN2 RUSC1 SAE1 SCOC SEPTIN3 SEZ6L2 SLC1A6 SLC25A12 SLC25A14 SLC4A3 SMARCA2 SNCA SPINT2 SRSF7 SST STMN1 TMEM35A TRAPPC5 TRIM3 TRO TRPV2 TUBA1B TUSC3 UBE2N UBE2Z UNC13A VDAC3 VPS45 VSNL1 WAC YKT6 YLPM1

Column: pone.0043435.s001.xls-Sheet1-Unnamed_13
Caption: (**Table S1**)  Genes differentially expressed in CA3 and CA1 (see also Figure 1 and main text for details). (XLS)  Click here for additional data file
Genes (157): ABHD6 ACADVL AHCYL1 AIFM3 AK2 ALDH1L1 ALDH2 ANK2 ANTXR1 ANXA5 ANXA6 APOE AQP4 ARAP1 ARHGAP21 ARRB1 ASF1A ASTN1 AXIN2 AZIN1 BCAN BMPR1A BTG1 CAMK2G CCDC80 CCND1 CCND2 CD164 CD63 CDH2 CHIC2 CHST11 CIB1 CKAP5 CLIC1 CLU CNN3 COTL1 CPNE2 CRIP2 CSPG5 CST3 CTSB CXCL14 DBP DDAH2 DHRS3 DLGAP1 DNER ECHDC1 ELMO2 FADS1 FARS2 FBLN1 FBXO2 FCGRT FHL1 FNDC5 FUNDC2 GDPD2 GFAP GLUL GNAI2 GOLPH3 GRINA GRN H2AZ2 HACD2 HDDC2 HMG20B HMGB1 HMGB2 HMGN1 HS2ST1 HSD17B10 ID4 IGFBP2 IRF2BP2 ITM2C JAK1 JUNB KCTD5 LAP3 LFNG LMAN2 MAGED2 MAOA MED12 MEST MORN2 MPV17 MSI2 MTREX NFIA NFIX NNT NPEPPS NPR2 NQO2 NRP1 NT5DC2 NUDT3 NUMB PBX1 PCCB PEA15 PFKM PIK3CA PLPP3 PLXNB1 PLXNB2 POLDIP2 POLE4 PON2 PRKAG1 PRNP PSAP PSMF1 PTN PTPMT1 PTS PURA PURB RAB30 RAB35 RGS7 RNASET2 SCP2 SDHA SDHC SERPINH1 SH3BGRL SKIC8 SNRK SORBS1 SOX2 SP1 SPRY4 SRSF4 ST13 STAT3 TAPBP TCF4 TM7SF2 TMEM115 TNC TNPO1 TOB2 TOM1 TOP1 TRAM1 TTYH1 UBE2L3 WRNIP1 WWC1 ZFP36L1 ZFP91

Column: pone.0043435.s001.xls-Sheet1-Unnamed_14
Caption: (**Table S1**)  Genes differentially expressed in CA3 and CA1 (see also Figure 1 and main text for details). (XLS)  Click here for additional data file
Genes (552): AAMP AARSD1 AATF ABCF1 ABHD17A ACO2 ACOT7 ACTR2 ADRM1 AGPAT1 AHSA1 AK1 AKAP13 AKAP8L ALDOA ALKBH5 ALS2 ANKRD17 AP1S1 APEH APEX1 APIP APLP2 APTX ARF1 ARF5 ARF6 ARHGAP31 ARID1A ARL6IP5 ARMCX5 ARPC2 ARPC4 ARPP19 ASCC2 ATP13A1 ATP1A1 ATP6V0B ATP6V0D1 ATP6V0E1 ATP6V1F AUP1 B3GAT3 BAD BAG6 BANF1 BBS9 BCCIP BCL7C BCLAF1 BEX4 BIRC6 BLCAP BLMH BPNT2 BRD2 BRMS1 BTF3 BTG3 BUB3 BZW2 C1QBP CADM2 CALCOCO2 CAMK1 CAMSAP2 CANX CAPNS1 CAPRIN1 CAPZB CARS1 CBX1 CC2D1A CCDC22 CCT2 CCT3 CD99 CDC42BPB CDK16 CDK8 CENPV CEP57 CEP70 CFDP1 CFL1 CHID1 CIRBP CKS1B CLCN3 CLIP2 CLPTM1 CLTB CNBP CNOT6L CNOT7 CNPY2 COL4A2 COMMD10 COPS6 COPS7A COPS8 COPZ1 CREB3 CRELD1 CRIPT CSDE1 CSE1L CSF1R CSNK2B CSTF1 CTCF CTNNBL1 CUEDC2 CUL1 CXCL8 CYCS DAD1 DAXX DCTN1 DCTN2 DDOST DDX17 DDX3X DHDDS DHX15 DHX30 DHX9 DIMT1 DKC1 DLC1 DNAJB11 DNAJB2 DNAJC7 DNAJC8 DNPEP DRAP1 DSTN DTX3 DUT E2F1 EEF1A1 EEF2 EHMT2 EIF2A EIF2B2 EIF2B4 EIF4B EIF4G1 EIF4G2 EIF5B EPB41L3 ERCC1 ERGIC3 ERI3 ERLIN2 ERP29 ERP44 EWSR1 FAM76B FAM89B FBL FIBP FKBP4 FLAD1 FMNL1 FTL FUS FYRD1 G3BP1 GABARAP GABBR2 GALK2 GALNT17 GAPDH GDI2 GEMIN7 GET3 GLG1 GLUD2 GNA11 GNAI3 GNB2 GPAT4 GPI GPKOW GPX4 GRAMD1A GRIPAP1 GTF2A2 GTF2H4 H3-3B HARS1 HDAC6 HINT2 HLA-A HLA-G HM13 HMGN3 HNRNPA3 HNRNPDL HNRNPK HNRNPM HSP90AB1 HSPBP1 HSPD1 HTRA2 IFIT5 IGF2R IMPDH2 ING4 INO80B IP6K2 IPO5 IPO7 KAT6A KATNB1 KBTBD4 KCNB2 KDM4B KHDRBS1 KLC1 KLHDC3 LAMTOR5 LRRC41 LSM12 LSM2 LUC7L MACO1 MACROH2A1 MAD2L2 MAF1 MAP1LC3A MAP7D1 MBD4 MCU MED10 METAP2 METTL3 MICOS13 MIF MLF2 MMGT1 MON1A MOSPD1 MPC2 MRPL11 MRPL12 MRPL38 MRPL4 MRPL43 MRPS18B MRPS24 MTRF1L MYCBP2 MYL6 MYO16 NAA10 NACA NAXE NDUFA11 NDUFS2 NEDD8 NELFCD NF1 NGRN NHP2 NLE1 NME1 NNAT NONO NOP53 NPM1 NR1H2 NRBF2 NRBP1 NSFL1C NSG2 NSL1 NSMCE1 NXF1 OAZ1 OBSL1 OCIAD1 OSTC P4HB P4HTM PABPN1 PAFAH1B3 PAIP2 PARK7 PARP2 PCBP1 PCSK1N PDIA3 PFDN2 PFDN5 PGK1 PHB1 PHB2 PHF2 PHF23 PIAS2 PIGU PKIG PLAA PLTP PNN POGK POLR1D POLR3K PPIA PPIB PPIE PPIL3 PPM1G PPP1CC PPP1R14B PPP1R7 PPP1R8 PPP2CA PPP2R1A PPP2R5B PPP4C PQBP1 PRCC PRDM2 PRELID1 PRKAR1A PRKAR2A PRKD2 PRMT1 PRMT5 PRPF3 PRRC2A PSENEN PSMA4 PSMB5 PSMD10 PSMD13 PSMD4 PSMD8 PSME3IP1 PTBP1 PTDSS1 PTH1R PTOV1 PTP4A2 PTRH1 RAB11FIP4 RAB1A RAB1B RAB24 RAB3GAP2 RAB5C RAB7A RABAC1 RACK1 RAD17 RAD23A RAF1 RANBP10 RANBP9 RBM10 RBM12 RBM14 RBM5 RBM6 RBM8A RCSD1 RDH11 RFX3 RHBDD2 RHEB RHOB RNASEH2A RNF10 RNF113A RNF123 RNF146 RNF20 RNF40 RNF5 RPL10 RPL13A RPL28 RPL29 RPL35 RPL5 RPL8 RPN2 RPS10 RPS11 RPS19 RPS2 RPS4Y1 RPS6KC1 RPS9 RRAGB RSRC2 RYR1 SAAL1 SAP18 SARM1 SART1 SCAND1 SEC11A SEC11C SEC31A SEC61A1 SELENOM SELENOS SELENOT SELENOW SENP6 SERF2 SET SF3B4 SFSWAP SH3BGRL3 SIN3A SKP1 SLC25A11 SLC25A39 SLC25A6 SLC39A4 SLC39A9 SLC61A1 SLITRK3 SMARCA4 SMARCC1 SNRNP40 SNRNP70 SNRPA SNRPA1 SNRPB SNRPB2 SNX12 SNX17 SNX2 SOX4 SPCS2 SPTAN1 SQLE SRA1 SRCIN1 SRF SRSF1 SRSF3 SRSF5 SSRP1 STAG2 STARD10 STK16 STX10 STX12 SUDS3 SUMO1 SUMO2 SUPT16H SYNE2 TADA3 TAF10 TAF12 TAF15 TAFA5 TAGLN2 TARBP2 TBCB TBCE TCEA2 TCEAL2 TCEAL8 TCEAL9 TEX264 TFPT THAP7 THRA THYN1 TIMM17B TIMM23 TIMM44 TKT TM9SF4 TMEM208 TMEM50A TMEM59L TMEM60 TMEM65 TMEM70 TMEM9 TOP3B TP53RK TPM2 TRA2B TRAPPC3 TRAPPC4 TREML1 TRIM27 TRIM28 TRIM44 TRMT1 TSLIG3C TSPAN3 TTC5 TUBA1C TUBB TUFM UBA1 UBAP1 UBAP2L UBE2D2 UBE2E1 UBE2H UBE2Q1 UBE2R2 UBFD1 UBL7 UBTF UHRF2 UQCRC1 UQCRC2 USE1 USP21 USP37 VCP VDAC1 VDAC2 VPS25 VPS28 VPS29 VPS72 WBP11 WDFY3 WDR1 WRAP73 WTAP XPNPEP1 XPO1 XPO5 XPO7 YBX1 YTHDC1 ZC3H14 ZDHHC3 ZFAND2B ZNF207 ZNF513 ZNF652 ZNF770 ZNF830 ZNHIT1 ZW10

Column: pone.0043435.s001.xls-Sheet1-Unnamed_16
Caption: (**Table S1**)  Genes differentially expressed in CA3 and CA1 (see also Figure 1 and main text for details). (XLS)  Click here for additional data file
Genes (986): ABI3 ACADSB ACCS ACTN2 ACVR1 ADAMTS10 ADCY9 ADCYAP1 ADHFE1 ADPRS AEBP2 AEN AGGF1 AGO2 AGRP AIFM2 AIM2 AIPL1 AJAP1 AKAP9 ALG6 AMHR2 AMOTL2 AMPH ANAPC1 ANAPC13 ANKRD54 ANO3 ANP32B ANXA4 AOX1 APLN APOBEC3C APOBEC3D APOBEC3G APOL2 AQP8 ARHGEF16 ARHGEF3 ARHGEF6 ARID3B ARL8A ARMC5 ARMCX1 ARMCX3 ARMCX6 ART5 ASB3 ASCL2 ASH2L ATAD3C ATL1 ATOX1 ATP1A2 ATP5F1C ATP5F1E ATP5MC1 ATP5MG ATP5MK ATP5PF ATP6V0A1 B4GALT4 BAAT BARD1 BARHL1 BATF BBC3 BCAR3 BCAS1 BCAS2 BCL3 BDKRB2 BDP1 BEX1 BEX2 BFAR BGN BICRA BMP8A BOD1 BPIFB2 BRCC3 BRD3 BRD9 BRI3 BTBD1 BTBD3 BTNL3 C1RL C20orf204 C4BPB CA10 CA2 CAB39 CACNA2D2 CACNB3 CACNG6 CADPS2 CAMK2N2 CAMKK1 CAPN15 CAPN2 CAPN5 CARM1 CASC3 CASKIN1 CAV2 CAV3 CBLN3 CC2D1B CCDC8 CCDC87 CCIN CCL18 CCL4 CCND3 CCNF CD3G CD48 CD5L CD70 CDC40 CDCA4 CDCA8 CDH18 CDKN2C CDR2L CEACAM19 CEACAM4 CEBPZ CELA3B CELF5 CEP164 CEP85 CERT1 CETN1 CETN3 CFB CGREF1 CHEK2 CHGA CHGB CHN1 CHRDL2 CHRNG CHST15 CHST5 CITED1 CKM CLCF1 CLCN1 CLDN2 CLEC14A CLEC4F CNOT12 CNTN6 COA4 COG4 COL11A2 COL23A1 COL6A3 COLEC11 COLGALT2 COLQ COPG2 COQ2 COX7A2 COX7A2L COX7C CPA2 CPA5 CPAMD8 CPN1 CPNE5 CPOX CPSF4 CPZ CRACR2B CRAT CREB3L2 CREB3L4 CRISPLD2 CRTC2 CRYBB3 CSF1 CSNK1G1 CSRNP1 CST9 CTDSP2 CUX2 CYP21A2 CYP27A1 CYYR1 DACT3 DCLRE1B DCST1 DCTPP1 DDHD2 DDX21 DEPDC5 DEPTOR DES DGKI DHDH DHRS1 DHRS9 DHX29 DIAPH2 DISP2 DLL4 DNAH3 DNAJB9 DNAJC2 DNAJC6 DNTTIP2 DPH2 DPP10 DUOXA2 DUSP12 DUSP2 DUSP28 DUSP5 DUSP8 DYNLT3 DZIP1L E2F4 E2F6 EBAG9 EBNA1BP2 ECHS1 ECM1 EDA2R EDEM2 EFNA1 EGR3 EI24 EIF1AY EIF4E3 ELMOD1 ELN EMC6 EMCN ENOX1 ENOX2 ENTPD3 EPDR1 EPHB4 EPS15 EREG EXT2 F13A1 F2 F3 FAM3D FAM89A FAM8A1 FANCE FANCF FANCG FBP1 FBXL12 FBXL7 FBXO25 FBXO46 FBXW11 FBXW4 FCGR1A FCHO1 FDX1 FECH FGD5 FGF18 FGL1 FH FHL3 FHOD1 FKBP11 FLNB FN3KRP FOXH1 FOXQ1 FOXS1 FRG1 FRMD5 FRS3 FSHB FSTL3 FUNDC1 FURIN FUT5 FXYD5 GABRA2 GABRB1 GAREM1 GATA1 GCNT3 GDF5 GFOD1 GFPT2 GGH GGN GGT6 GGTLC1 GJB6 GJC2 GLTP GMFB GNAZ GNE GNGT2 GOLGB1 GOLPH3L GON4L GP9 GPBP1 GPN1 GPR137B GPR62 GPR83 GPRASP1 GPRASP2 GPRIN2 GRAMD1B GRAP2 GRB2 GRIK1 GRM2 GRM3 GRWD1 GSTO2 GTF2B GTF3C2 GTPBP1 GYPC H4C5 HACD3 HARS2 HAS1 HDDC3 HEBP1 HECW1 HERPUD1 HIGD1A HIPK4 HOOK1 HOXB1 HOXC4 HOXD9 HP HPN HS1BP3 HS3ST5 HSCB HSD11B1 HSD17B11 HSD3B7 HSDL1 HSF4 HSPA2 HSPE1 HSPH1 HTR1E HTR5A IDE IER5 IFI6 IFT81 IGHMBP2 IL13 IL20RA IL27 IL2RB IL2RG IL4R IMMT IMPA1 INO80 INPP4A INPPL1 INSM2 IPCEF1 IPO4 IQCC ISCA2 ITGA10 ITGAE ITGAV ITIH1 IVL JAG2 JAM2 JTB JUP KATNAL1 KBTBD11 KCNA5 KCNAB3 KCNC3 KCND3 KCNK10 KCNK12 KCNK7 KCNQ1 KCNS3 KCTD21 KCTD4 KIF12 KIF13B KIF3B KITLG KLC2 KLF15 KLHDC2 KLHL2 KLHL8 KLK1 KLK4 KMT5A KRT10 KRT3 KRT8 KRT86 KRTAP17-1 L1CAM LAMP2 LAMTOR3 LARP6 LAT LCE3D LCP1 LGI3 LHFPL4 LHX6 LILRB1 LIM2 LIMK1 LINGO1 LIPT1 LMNA LMNTD1 LMX1A LONRF1 LONRF2 LOXL4 LPAR2 LPCAT3 LRP11 LRP3 LRP4 LRRC17 LRRC32 LRRC4C LRRK1 LRRTM1 LSM3 LSM6 LTC4S LTN1 LYPD3 LYRM1 LYSMD2 LZTR1 MAGEL2 MAP1LC3C MAP2K1 MAP3K9 MARCO MARK4 MAT1A MATN4 MBD5 MCHR1 MCTS1 MED25 MED4 MEPE MFNG MFSD1 MGP MID1 MID1IP1 MID2 MLN MMP11 MMP25 MMP9 MNAT1 MPDZ MPZ MRPL17 MRPL33 MRPL46 MRPS30 MRPS35 MS4A5 MS4A8 MST1 MT1E MT1G MT1X MT2A MT4 MTFMT MTFP1 MTHFS MTMR12 MTUS1 MUC17 MUC3A MXI1 MXRA5 MXRA7 MYH13 MYL11 MYLK2 MYOD1 MYOG MYOZ1 NAA38 NACC2 NALF2 NANP NAPRT NAPSA NCKAP1 NCKAP1L NCOR2 NCSTN NDC1 NDP NDUFA9 NDUFB1 NDUFV3 NEBL NECAP2 NECTIN1 NEFH NEIL2 NES NEU3 NFIL3 NGEF NHERF1 NHLH1 NIBAN2 NICN1 NIF3L1 NIPAL4 NIPSNAP2 NLGN4X NMNAT2 NOL11 NOTCH3 NPC1 NPC2 NPTN NPTX2 NR3C2 NRCAM NSF NT5M NTNG1 NUAK1 NUDT10 NUDT16L1 NUDT5 NUP85 NXN NYX OCA2 OCIAD2 OGDHL OLFM3 OLFML2A OPHN1 OSBPL10 OTX1 P2RX5 P4HA2 PACSIN2 PAK3 PAK4 PARD6A PARP16 PCBP3 PCDH10 PCDH12 PCED1A PCGF6 PCM1 PDCD5 PDYN PEX10 PEX11A PEX11B PFDN1 PGBD5 PGM1 PHKA1 PHLDB3 PI16 PIAS3 PIGQ PIK3CD PIM1 PIM3 PIMREG PIP5K1C PIPOX PISD PITPNM2 PITX3 PIWIL2 PKMYT1 PLA2G12A PLA2G4F PLCB4 PLCD1 PLCG2 PLD2 PLEKHA4 PLEKHB2 PLEKHH3 PLIN1 PLK4 PLOD3 PLSCR3 PLXDC2 PNMA2 POLL POLR1H POLR2A POLR2H POP7 PPCDC PPID PPIG PPIP5K1 PPM1B PPM1M PPP1R13B PPP1R9A PPP4R2 PPP6R1 PRAMEF12 PRDM14 PRELID2 PRICKLE2 PRIM1 PRIMA1 PROP1 PRPSAP1 PRRC1 PRRG1 PRRG3 PRRT3 PRSS50 PRY PSD2 PSMA5 PSMC6 PSORS1C2 PSRC1 PTCHD1 PTGES PTMS PTPDC1 PTPN3 PTPN4 PTPRN PTPRR PUDP PUS3 PWWP3B PYCARD PYGO2 QPRT R3HDM2 RAB11FIP5 RAB22A RAB27B RANBP6 RAPGEFL1 RASGRF1 RASGRF2 RASL12 RBBP7 RBM38 RBX1 RECQL4 REG3A REM1 RGN RIMS3 RIN2 RMI1 RNASE3 RNF139 RNF150 RNF169 RNF214 RNF4 RNF44 RNF6 ROBO1 ROCK2 RPA3 RPH3AL RPL23A RPL26L1 RPL30 RPP21 RPS23 RPS24 RPS7 RPUSD4 RRAGD RRM1 RSAD1 RSPO3 RUNDC1 RYR3 S100A1 SAA4 SAC3D1 SALL1 SALL2 SAP30 SBK1 SCHIP1 SCML2 SCN1B SCN4B SCRIB SDC1 SDC4 SEC61B SEC61G SEH1L SELP SEMA6C SEPHS2 SERPINB8 SERPINF1 SESN1 SFMBT2 SFXN4 SGK3 SH2D4A SH3GL2 SHC1 SHLD2 SHROOM4 SIRPA SIRPD SIX1 SKAP1 SLA2 SLC12A9 SLC16A2 SLC22A5 SLC24A2 SLC25A3 SLC26A2 SLC2A1 SLC2A12 SLC30A3 SLC30A6 SLC31A2 SLC35F3 SLC39A10 SLC39A11 SLC41A1 SLC43A1 SLC5A6 SLC67A1 SLC68A1 SLC6A3 SLC6A4 SLC7A9 SLC9A1 SLC9A8 SLITRK1 SLX4 SMAD3 SMAD6 SMAP1 SMO SNAI1 SNAP91 SNAPC2 SNRPD2 SNRPF SNUPN SNX22 SOAT2 SOCS1 SOWAHA SPAG5 SPON2 SPRR3 SPSB4 SPTB SRL SRP14 SRP19 SRPK1 SS18L2 ST8SIA5 STARD4 STARD7 STAT4 STING1 STK11IP STRIP1 STX5 STXBP2 SUCLG1 SUCLG2 SUMO3 SUN2 SVOP SYF2 SYT17 SYT2 SYT6 SYTL2 SYVN1 TAF2 TAFA1 TAGLN3 TANGO6 TBC1D13 TBC1D19 TBC1D20 TBKBP1 TCAP TCF15 TEKTL1 TENT4A TENT4B TESK1 TEX10 TEX2 TFCP2L1 TGM1 TGM2 THBS4 THEM4 THOC1 TIMM9 TJAP1 TK2 TLN2 TLNRD1 TLR5 TM2D2 TMCC3 TMEM11 TMEM117 TMEM25 TMEM33 TMEM62 TMEM91 TMEM92 TMEM95 TMPRSS11D TNFAIP3 TNFRSF8 TNFSF14 TNFSF8 TNIP2 TOE1 TOPBP1 TOR1A TP53BP1 TPBG TPRKB TPST1 TRAIP TRAM2 TRARG1 TRHDE TRIB3 TRIM25 TRIM32 TRIM37 TRIP10 TRIP13 TRIT1 TRRAP TSEN34 TSKU TSPOAP1 TSR2 TSSK2 TTC27 TTLL12 TUBA4A TUBA8 TUFT1 TULP3 TUSC1 TWF2 TXN UBA52 UBE2O UBE4A UBIAD1 UBL4A UBL5 UBN1 UBOX5 UBQLN2 UBR1 ULK1 UNK UPF3B UPK3B UQCRH URM1 USH1G USP19 USP3 USP54 UVRAG UXT VCF1 VCL VGF VKORC1L1 VPS33A VTN WASF3 WDR19 WDR31 WDR36 WDR54 WDR7 WFDC1 WFDC3 WTIP XBP1 XPC XRCC2 ZBTB3 ZBTB32 ZBTB40 ZC3H10 ZC3H12B ZDHHC1 ZFAT ZFP41 ZFYVE1 ZFYVE26 ZFYVE27 ZHX2 ZKSCAN2 ZMYND15 ZNF189 ZNF2 ZNF263 ZNF276 ZNF32 ZNF337 ZNF365 ZNF445 ZNF467 ZNF490 ZNF536 ZNF579 ZNF598 ZNF622 ZNF627 ZNF667 ZNF706 ZNF74 ZNF776 ZNF800 ZNF804A ZNFX1 ZNHIT3 ZSCAN25 ZSCAN26 ZSWIM1 ZSWIM3

Column: pone.0043435.s003.xls-Sheet1-Supporting_information_3_Relation_between_the_number_of_miRNAs_targeting_a_gene_and_its_pattern_of_regulation; pone.0043435.s002.xls-Sheet2-Unnamed_41
Caption: **Table S3**  Relation between the number of miRNAs targeting a gene and its pattern of regulation. (XLS)  Click here for additional data file
Genes (995): AAMP AARSD1 AATF ABCF1 ABHD17A ABHD6 ACADVL ACLY ACO2 ACOT7 ACSL1 ACSL3 ACTR1A ACTR2 ACTR3 ACTR3B ADCY1 ADRM1 AGAP3 AGPAT1 AHCYL1 AHSA1 AIFM3 AK1 AK2 AKAP13 AKAP8L AKTIP ALDH1L1 ALDH2 ALDOA ALKBH5 ALS2 ANK2 ANKRD17 ANKRD50 ANTXR1 ANXA5 ANXA6 AP1S1 AP2B1 AP2M1 APBB1 APEH APEX1 APIP APLP2 APOE APP APTX AQP4 ARAF ARAP1 ARF1 ARF3 ARF5 ARF6 ARFIP1 ARHGAP21 ARHGAP31 ARHGDIB ARHGDIG ARID1A ARID4A ARIH1 ARIH2 ARL6IP5 ARMCX5 ARPC2 ARPC4 ARPP19 ARRB1 ASCC2 ASF1A ASTN1 ATP13A1 ATP1A1 ATP2C1 ATP6V0B ATP6V0C ATP6V0D1 ATP6V0E1 ATP6V1A ATP6V1D ATP6V1F ATP6V1G1 AUP1 AXIN2 AZIN1 B3GAT3 BAD BAG6 BANF1 BBS9 BCAN BCCIP BCL7C BCLAF1 BEX4 BHLHE22 BIN1 BIRC6 BLCAP BLMH BMPR1A BPNT2 BRD2 BRMS1 BTF3 BTG1 BTG3 BUB3 BZW2 C1QB C1QBP C2CD2L CADM2 CALCOCO2 CALM3 CALU CAMK1 CAMK2A CAMK2G CAMSAP2 CAMTA1 CANX CAPNS1 CAPRIN1 CAPZB CARS1 CBX1 CC2D1A CCDC22 CCDC80 CCND1 CCND2 CCT2 CCT3 CD164 CD63 CD81 CD9 CD99 CDC42 CDC42BPB CDH2 CDK16 CDK5 CDK8 CDKN2D CELF4 CENPV CEP57 CEP70 CERS2 CFDP1 CFL1 CHCHD6 CHD7 CHIC2 CHID1 CHST11 CIB1 CIRBP CKAP5 CKS1B CLCN3 CLIC1 CLIP1 CLIP2 CLPTM1 CLTA CLTB CLU CMAS CNBP CNN3 CNOT6L CNOT7 CNPY2 COL4A2 COMMD10 COMMD4 COPS6 COPS7A COPS8 COPZ1 CORO1A COTL1 CPLX1 CPNE2 CPNE4 CPNE6 CREB3 CRELD1 CRIP2 CRIPT CRMP1 CSDE1 CSE1L CSF1R CSNK2B CSPG5 CST3 CSTF1 CSTF3 CTCF CTNNA2 CTNNBL1 CTR9 CTSB CUEDC2 CUL1 CXCL14 CXCL8 CYCS CYTH2 DAD1 DAXX DBN1 DBP DCAF5 DCAF6 DCAF7 DCTN1 DCTN2 DDAH2 DDOST DDR1 DDX17 DDX3X DEGS1 DHCR24 DHDDS DHPS DHRS3 DHX15 DHX30 DHX9 DIMT1 DKC1 DLAT DLC1 DLG2 DLGAP1 DNAJB11 DNAJB2 DNAJB5 DNAJC17 DNAJC7 DNAJC8 DNER DNPEP DOCK3 DPYSL2 DRAP1 DSTN DTX3 DUT E2F1 EBP ECHDC1 EEF1A1 EEF2 EHMT2 EID1 EIF2A EIF2B2 EIF2B4 EIF4A1 EIF4B EIF4G1 EIF4G2 EIF5B ELMO2 ELOA ELOVL1 ENO2 ENSA EPB41L3 EPC1 ERCC1 ERGIC3 ERI3 ERLIN2 ERP29 ERP44 EVL EWSR1 FADS1 FADS3 FAM76B FAM89B FARS2 FBL FBLN1 FBXO11 FBXO2 FBXO41 FBXW2 FCGRT FEZ1 FHL1 FIBP FKBP4 FLAD1 FMNL1 FNDC5 FTL FUBP3 FUNDC2 FUS FXYD7 FYN FYRD1 FYTTD1 G3BP1 GABARAP GABBR2 GABRG2 GAL3ST1 GALK2 GALNT17 GAP43 GAPDH GATM GBA2 GDI1 GDI2 GDPD2 GEMIN7 GET3 GFAP GLG1 GLUD2 GLUL GMPR2 GNA11 GNAI2 GNAI3 GNB1 GNB2 GNB4 GNB5 GNG3 GNPAT GOLPH3 GPAT4 GPI GPKOW GPX4 GRAMD1A GRIA3 GRIN1 GRINA GRIPAP1 GRM7 GRN GTF2A2 GTF2H4 H2AJ H2AZ2 H3-3B HACD2 HARS1 HDAC5 HDAC6 HDDC2 HDGFL3 HERC1 HINT2 HIRIP3 HIVEP2 HLA-A HLA-G HM13 HMG20B HMGB1 HMGB2 HMGN1 HMGN3 HMOX2 HNRNPA3 HNRNPAB HNRNPD HNRNPDL HNRNPK HNRNPM HS2ST1 HSD17B10 HSP90AB1 HSPBP1 HSPD1 HTRA2 ICA1 ICAM5 ID4 IFIT5 IGF1 IGF2R IGFBP2 ILF2 ILF3 ILK IMPDH2 ING4 INO80B IP6K2 IPO5 IPO7 IRF2BP2 ITFG1 ITM2C IVNS1ABP JAK1 JARID2 JUNB KAT6A KATNB1 KBTBD4 KCNB2 KCTD5 KDM4B KDM6A KHDRBS1 KIF5C KIFAP3 KIFC2 KLC1 KLF13 KLHDC3 LAMTOR5 LAP3 LFNG LMAN2 LMO4 LRRC41 LRRTM2 LSM12 LSM14A LSM2 LUC7L LUC7L2 LY6H M6PR MACO1 MACROH2A1 MAD2L2 MAF MAF1 MAG MAGED2 MAGI1 MAOA MAP1LC3A MAP4K4 MAP7D1 MAPK1 MAPRE1 MAST1 MBD4 MBP MCAM MCU MED10 MED12 MEST METAP2 METTL3 MGAT4B MICOS13 MIF MKRN1 MLF2 MMGT1 MOBP MOG MON1A MORN2 MOSPD1 MPC2 MPV17 MRPL11 MRPL12 MRPL24 MRPL38 MRPL4 MRPL43 MRPS18B MRPS24 MSI2 MTREX MTRF1L MYCBP2 MYL6 MYO16 NAA10 NACA NAGK NAV1 NAXE NCAM1 NCOA2 NDRG4 NDUFA11 NDUFS2 NECAB3 NEDD4L NEDD8 NELFCD NEUROD6 NF1 NFIA NFIX NGDN NGRN NHP2 NIPSNAP1 NLE1 NME1 NNAT NNT NONO NOP53 NPEPPS NPM1 NPR2 NQO2 NR1H2 NRBF2 NRBP1 NRP1 NRXN1 NRXN3 NSFL1C NSG2 NSL1 NSMCE1 NT5DC2 NUCB2 NUCKS1 NUDCD3 NUDT3 NUMB NXF1 OAZ1 OBSL1 OCIAD1 ORMDL1 OSTC OTUB1 OTUD7A P4HB P4HTM PA2G4 PABPN1 PADI2 PAFAH1B3 PAIP1 PAIP2 PAPSS1 PARK7 PARP2 PARP6 PATZ1 PBX1 PBX2 PCBP1 PCCB PCMT1 PCSK1N PDE6D PDIA3 PEA15 PFDN2 PFDN5 PFKM PFN1 PGK1 PGRMC1 PHACTR3 PHB1 PHB2 PHF2 PHF23 PIAS2 PICALM PIGC PIGU PIK3CA PIP4P1 PJA1 PJA2 PKIG PLAA PLPP3 PLTP PLXNB1 PLXNB2 PNN POGK POLDIP2 POLE4 POLR1D POLR2J POLR3K PON2 POP4 PPIA PPIB PPIE PPIL3 PPM1G PPP1CC PPP1R14B PPP1R7 PPP1R8 PPP2CA PPP2R1A PPP2R2A PPP2R2C PPP2R5B PPP4C PQBP1 PRCC PRDM2 PRELID1 PRKACB PRKAG1 PRKAR1A PRKAR2A PRKCZ PRKD2 PRMT1 PRMT5 PRNP PRPF3 PRPF31 PRPS1 PRRC2A PSAP PSAT1 PSENEN PSMA4 PSMB5 PSMD10 PSMD13 PSMD4 PSMD6 PSMD8 PSME3IP1 PSMF1 PTBP1 PTDSS1 PTEN PTGR3 PTH1R PTN PTOV1 PTP4A1 PTP4A2 PTPMT1 PTPRD PTRH1 PTS PURA PURB RAB11FIP4 RAB1A RAB1B RAB24 RAB30 RAB35 RAB3GAP2 RAB4A RAB4B RAB5C RAB7A RABAC1 RACK1 RAD17 RAD23A RAD23B RAF1 RALY RANBP10 RANBP9 RAP1GDS1 RASSF8 RBBP4 RBFOX2 RBM10 RBM12 RBM14 RBM39 RBM5 RBM6 RBM8A RBMX RCSD1 RDH11 REEP1 RER1 RFX3 RGS7 RHBDD2 RHEB RHOA RHOB RHOG RNASEH2A RNASET2 RNF10 RNF113A RNF123 RNF130 RNF146 RNF20 RNF40 RNF41 RNF5 RPL10 RPL13A RPL28 RPL29 RPL35 RPL5 RPL8 RPN2 RPS10 RPS11 RPS19 RPS2 RPS3 RPS4Y1 RPS6 RPS6KC1 RPS9 RRAGB RRAS2 RSRC2 RTN1 RTN2 RUFY3 RUSC1 RUSC2 RYR1 SAAL1 SAE1 SAP18 SARM1 SART1 SCAMP5 SCAND1 SCCPDH SCOC SCP2 SDHA SDHC SEC11A SEC11C SEC23B SEC31A SEC61A1 SEC62 SELENOM SELENOS SELENOT SELENOW SENP6 SERF2 SERPINH1 SET SEZ6L2 SF3B4 SFPQ SFSWAP SH3BGRL SH3BGRL3 SH3BP5 SH3GLB1 SIN3A SKIC8 SKP1 SLC1A6 SLC25A1 SLC25A11 SLC25A12 SLC25A14 SLC25A39 SLC25A6 SLC27A4 SLC39A4 SLC39A9 SLC4A3 SLC61A1 SLITRK3 SMARCA2 SMARCA4 SMARCA5 SMARCC1 SNCA SNRK SNRNP40 SNRNP70 SNRPA SNRPA1 SNRPB SNRPB2 SNX1 SNX12 SNX17 SNX18 SNX2 SNX5 SORBS1 SOX11 SOX2 SOX4 SP1 SPCS2 SPINT2 SPOP SPRY4 SPTAN1 SQLE SRA1 SRCIN1 SRF SRSF1 SRSF3 SRSF4 SRSF5 SRSF6 SRSF7 SSR2 SSRP1 SST ST13 STAG2 STARD10 STAT1 STAT3 STK16 STMN1 STMN4 STX10 STX12 SUDS3 SULF2 SUMO1 SUMO2 SUPT16H SYNCRIP SYNE2 TADA1 TADA3 TAF10 TAF12 TAF15 TAFA5 TAGLN2 TAPBP TARBP2 TBCB TBCE TBL1XR1 TCEA2 TCEAL2 TCEAL8 TCEAL9 TCF4 TEX264 TFPT TGFA THAP7 THRA THYN1 TIMM17A TIMM17B TIMM23 TIMM44 TIMP2 TKT TM7SF2 TM9SF3 TM9SF4 TMED10 TMEM115 TMEM208 TMEM35A TMEM50A TMEM59L TMEM60 TMEM65 TMEM70 TMEM9 TMEM9B TNC TNFRSF21 TNPO1 TOB2 TOM1 TOP1 TOP3B TP53RK TPM2 TRA2B TRAM1 TRAPPC3 TRAPPC4 TRAPPC5 TREML1 TRIM27 TRIM28 TRIM3 TRIM44 TRMT1 TRO TRPV2 TSLIG3C TSPAN3 TTC19 TTC5 TTYH1 TUBA1B TUBA1C TUBB TUFM TUSC3 UBA1 UBAP1 UBAP2L UBE2D2 UBE2E1 UBE2H UBE2L3 UBE2N UBE2Q1 UBE2R2 UBE2Z UBFD1 UBL7 UBTF UHRF2 UNC13A UQCRC1 UQCRC2 USE1 USF2 USP21 USP37 VCP VDAC1 VDAC2 VDAC3 VKORC1 VPS25 VPS28 VPS29 VPS45 VPS72 VSNL1 WAC WARS1 WBP11 WDFY3 WDR1 WLS WRAP73 WRNIP1 WTAP WWC1 XPNPEP1 XPO1 XPO5 XPO7 YBX1 YKT6 YLPM1 YTHDC1 YWHAQ ZC3H14 ZDHHC3 ZFAND2B ZFAND3 ZFP36L1 ZFP91 ZNF207 ZNF513 ZNF652 ZNF770 ZNF830 ZNHIT1 ZW10
